Paper: PMC11871692
Gene lists read by software from the paper's tables and supplementary files (Rummagene). Names were converted to human gene symbols, whatever the organism studied; row order is not kept.

Column: 12967_2025_6216_MOESM2_ESM.docx-1-Gene
Genes (13): CXCL1 CXCL10 CXCL11 CXCL2 CXCL8 CYBB FEN1 GAPDH IL18 IL6 KIF15 MMP1 PBX1
